Source: Rummagene, which extracts columns of genes from supplementary tables. Genes are given as human symbols even where the study used another organism, and not in the table's order.

Genes (18): BRAF, BRCA1, BRCA2, CDK4, DDR2, EGFR, ERBB2, ERBB3, ERBB4, FGFR1, FGFR2, FOXA1, KRAS, MTOR, SMAD4, TOP2A, TP53, UGT1A1
Column: CAS-110-1389-s007.docx-0-Gene
Caption: investigational. The targeted therapies of detected genes in this study are summarized in Table **S5**  Click here for additional data file

Genes (36): AKT1, AKT3, BCL2L11, BRAF, BRCA1, BRCA2, CCND1, CDH1, CDK4, CYP2D6, DDR2, DPYD, EGFR, ERBB2, ERBB3, ERBB4, ESR1, FGFR1, FGFR2, FOXA1, GATA3, KRAS, MAP2K4, MAP3K1, MTOR, MYC, NF1, NTRK1, PIK3CA, PIK3R1, PTEN, RB1, SMAD4, TOP2A, TP53, UGT1A1
Column: CAS-110-1389-s003.docx-0-Gene
Caption: human genome. Details regarding detected regions of those selected genes are shown in Table **S1**  Click here for additional data file

Genes (32): AKT1, AKT3, BRAF, BRCA1, BRCA2, CCND1, CDH1, CDK4, DDR2, EGFR, ERBB2, ERBB3, ERBB4, ESR1, FGFR1, FGFR2, FOXA1, GATA3, KRAS, MAP2K4, MAP3K1, MTOR, MYC, NF1, NTRK1, PIK3CA, PIK3R1, PTEN, RB1, SMAD4, TOP2A, TP53
Column: CAS-110-1389-s004.docx-0-Genes
Caption: We also found that TOP2A had higher frequency of alterations in HER2‐positive subtypes (Table **S2**)  Click here for additional data file

Paper: PMC6447848
